Gene lists read by software from the paper's tables and supplementary files (Rummagene). Names were converted to human gene symbols, whatever the organism studied; row order is not kept.

Genes (138): ABL1 ABL2 AKT1 AKT2 AKT3 ALK APC ARID1A ASXL1 ATM AURKA AURKB BARD1 BCL2 BCL2A1 BCL6 BRCA2 BRD4 CARD11 CBL CCND1 CCND2 CCND3 CD4 CDK5 CDK6 CDK8 CDKN1B CERKL CHUK CSF1R CSF3R CTNNA1 CYP17A1 DDR2 DNMT3A DOT1L EGFR EPHA3 EPHA5 EPHA7 EPHB1 ERBB2 ERCC2 ESR1 EZH2 FANCA FANCB FANCC FANCD2 FANCE FANCI FANCL FANCM FGF23 FGF6 FGF9 FGFR3 FGFR4 FLT4 FRK GNAS GRIN2A HSD3B1 IGF1R IGF2R IKBKE INSR IRF4 JAK1 JAK2 JAK3 KDR LRP1B LRRK2 LTK LY9 MAGED1 MAP2K1 MAP2K2 MAP2K4 MAP3K1 MAP3K13 MAP3K5 MAP3K7 MAP3K9 MDM2 MDM4 MRE11 MSH6 MYC MYCN NCOR1 NF1 NFKB1 NFKBIA NOTCH2 PDGFA PDGFRB PIK3C2G PIK3CA PIK3CG PIK3R1 PIK3R2 PLK2 PLK3 PLK4 PPP6C PRKD1 PRMT5 PTCH1 PTCH2 PTK2 PTK2B PTPRD RAC2 RAD50 RET RHEB RHOT1 RPA1 RPTOR SETD2 SH2D2A SMAD3 STAT1 STAT4 STAT6 STK11 SUFU SYNE1 TGFBR2 TNKS TSC1 TYK2 VEGFA VEGFB WT1
Column: supp_mcs.a002352_Supplemental_Table_3.xls-SuppTable3_modified_20171216-gene
Caption: Supplemental Material

Genes (5): BRCA1 TP53 TSC2 VEGFA VHL
Column: supp_mcs.a002352_Supplemental_Table_4.xls-OSU13053_mutect-1_1_7_filtered-gene
Caption: Supplemental Material

Genes (279): ABL1 ABL2 AKT1 AKT2 AKT3 ALK APC AR ARAF ARID1A ASXL1 ATM ATR AURKA AURKB AXL BACH1 BAP1 BARD1 BCL2 BCL2A1 BCL2L1 BCL2L2 BCL6 BLM BRAF BRCA1 BRCA2 BRD4 BTK CARD11 CBL CCND1 CCND2 CCND3 CCNE1 CDC42 CDK1 CDK10 CDK2 CDK3 CDK4 CDK5 CDK6 CDK7 CDK8 CDK9 CDKN1B CDKN2A CDKN2B CDKN2C CEBPA CHEK1 CHEK2 CHUK CRBN CREBBP CRKL CRLF2 CSF1R CSF3R CTNNA1 CTNNB1 CYP17A1 DDR2 DNMT3A DOT1L EGFR EPHA3 EPHA5 EPHA6 EPHA7 EPHB1 EPHB4 EPHB6 EPOR ERBB2 ERBB3 ERBB4 ERCC2 ERG ESR1 EZH2 FANCA FANCB FANCC FANCD2 FANCE FANCF FANCG FANCI FANCL FANCM FBXW7 FGF1 FGF10 FGF11 FGF12 FGF14 FGF17 FGF18 FGF19 FGF2 FGF20 FGF22 FGF23 FGF3 FGF4 FGF5 FGF6 FGF7 FGF8 FGF9 FGFR1 FGFR2 FGFR3 FGFR4 FLT1 FLT3 FLT4 FOXL2 FRK GNA11 GNAQ GNAS GRIN2A HGF HRAS HSD3B1 HSP90AA1 IDH1 IDH2 IGF1 IGF1R IGF2R IKBKE IKZF1 INHBA INSR IRF4 JAK1 JAK2 JAK3 JUN KDR KIT KRAS LRP1B LRP6 LRRK2 LTK LYN MAGED1 MAP2K1 MAP2K2 MAP2K4 MAP3K1 MAP3K13 MAP3K5 MAP3K7 MAP3K9 MCL1 MDM2 MDM4 MEN1 MET MITF MLH1 MLST8 MPL MRE11 MSH2 MSH6 MTOR MYC MYCN MYD88 MYOD1 NCOR1 NF1 NF2 NFKB1 NFKBIA NOTCH1 NOTCH2 NOTCH3 NOTCH4 NRAS NTRK1 NTRK2 NTRK3 PAK3 PAK5 PALB2 PAX5 PDGFA PDGFB PDGFC PDGFRA PDGFRB PDK1 PIK3C2G PIK3C3 PIK3CA PIK3CG PIK3R1 PIK3R2 PLK1 PLK2 PLK3 PLK4 PPP6C PRDM1 PRKACA PRKAR1A PRKD1 PRKDC PRMT5 PTCH1 PTCH2 PTEN PTK2 PTK2B PTPN11 PTPN3 PTPRD RAC1 RAC2 RAD50 RAD51 RAF1 RARA RB1 RET RHEB RHOA RHOT1 RICTOR RIT1 ROCK1 RPA1 RPS6KB1 RPTOR RUNX1 SETD2 SF3B1 SH2B3 SMAD2 SMAD3 SMAD4 SMO SOX2 SPOP SRC STAT1 STAT2 STAT3 STAT4 STAT5A STAT5B STAT6 STK11 SUFU TET2 TGFBR2 TNKS TNKS2 TOP1 TP53 TRRAP TSC1 TSC2 TYK2 VEGFA VEGFB VEGFC VHL WHR1 WT1
Column: supp_mcs.a002352_Supplemental_Table_1.xlsx-Sheet1-JR_list
Caption: Supplemental Material

Genes (299): ABL1 ABL2 AKT1 AKT2 AKT3 ALK APC AR ARAF ARID1A ASXL1 ATM ATP13A4 ATR AURKA AURKB AXL BACH1 BAP1 BARD1 BCL2 BCL2A1 BCL2L1 BCL6 BLM BRAF BRCA1 BRCA2 BRD4 BTK CALM3 CARD11 CBL CCND1 CCND2 CCND3 CCNE1 CD4 CDC42 CDK1 CDK10 CDK2 CDK3 CDK4 CDK5 CDK6 CDK7 CDK8 CDK9 CDKN1B CDKN2A CDKN2C CEBPA CEBPB CEBPD CERKL CHEK1 CHEK2 CHUK CRBN CREBBP CRKL CRLF2 CSF1R CSF3R CTNNA1 CTNNB1 CYP17A1 DDR2 DNMT3A DOT1L EGFR EPHA3 EPHA5 EPHA6 EPHA7 EPHB1 EPHB4 EPHB6 EPOR ERBB2 ERBB3 ERBB4 ERCC2 ERG ESR1 EZH2 FAM227B FANCA FANCB FANCC FANCD2 FANCE FANCF FANCG FANCI FANCL FANCM FBXW7 FGF1 FGF10 FGF11 FGF12 FGF14 FGF17 FGF18 FGF19 FGF2 FGF20 FGF22 FGF23 FGF3 FGF4 FGF5 FGF6 FGF8 FGF9 FGFR1 FGFR2 FGFR3 FGFR4 FLT1 FLT3 FLT4 FOXK2 FOXL2 FREM1 FRK GBA3 GNA11 GNAQ GNAS GRIN2A HCN2 HGF HRAS HSD3B1 HSD3B2 HSP90AA1 IDH1 IDH2 IGF1 IGF1R IGF2R IKBKE IKZF1 INHBA INSR IRF4 JAK1 JAK2 JAK3 JUN KDR KIT KRAS LRP1B LRP6 LRRK2 LTK LY9 LYN MAGED1 MAP2K1 MAP2K2 MAP2K4 MAP3K1 MAP3K13 MAP3K5 MAP3K7 MAP3K9 MCL1 MDM2 MDM4 MEN1 MET MITF MLH1 MLST8 MPL MRE11 MSH2 MSH6 MTOR MYC MYCN MYD88 MYOD1 NBPF20 NCOR1 NF1 NF2 NFKB1 NFKBIA NOTCH1 NOTCH2 NOTCH3 NOTCH4 NRAS NTRK1 NTRK2 NTRK3 P3H3 PAK3 PAK5 PALB2 PAX5 PDGFA PDGFB PDGFC PDGFRA PDGFRB PDK1 PIK3C2G PIK3C3 PIK3CA PIK3CG PIK3R1 PIK3R2 PLK1 PLK2 PLK3 PLK4 POLG PPP6C PRDM1 PRKACA PRKACG PRKAR1A PRKD1 PRKDC PRMT5 PTCH1 PTCH2 PTEN PTK2 PTK2B PTPN11 PTPN3 PTPRD RAC1 RAC2 RAD50 RAD51 RAF1 RARA RB1 RET RHEB RHOA RHOT1 RICTOR RIT1 ROCK1 RPA1 RPS6KB1 RPTOR RUNX1 SASH1 SDCCAG8 SETD2 SF3B1 SH2B3 SMAD2 SMAD3 SMAD4 SMO SOX1 SPOP SRC STAT1 STAT2 STAT3 STAT4 STAT5A STAT5B STAT6 STK11 SUFU SYNE1 TET2 TGFBR2 TNKS TNKS2 TOP1 TP53 TRRAP TSC1 TSC2 TXNRD2 TYK2 VEGFA VEGFB VEGFC VHL VRK2 WHR1 WT1 ZNF276
Column: supp_mcs.a002352_Supplemental_Table_1.xlsx-Sheet1-gene_symbol
Caption: Supplemental Material

Genes (300): ABL1 ABL2 AKT1 AKT2 AKT3 ALK APC AR ARAF ARID1A ASXL1 ATM ATP13A4 ATR AURKA AURKB AXL BACH1 BAP1 BARD1 BCL2 BCL2A1 BCL2L1 BCL2L2-PABPN1 BCL6 BLM BRAF BRCA1 BRCA2 BRD4 BTK CALM3 CARD11 CBL CCND1 CCND2 CCND3 CCNE1 CD4 CDC42 CDK1 CDK10 CDK2 CDK3 CDK4 CDK5 CDK6 CDK7 CDK8 CDK9 CDKN1B CDKN2A CDKN2C CEBPA CEBPB CEBPD CERKL CHEK1 CHEK2 CHUK CRBN CREBBP CRKL CRLF2 CSF1R CSF3R CTNNA1 CTNNB1 CYP17A1 DDR2 DNMT3A DOT1L EGFR EPHA3 EPHA5 EPHA6 EPHA7 EPHB1 EPHB4 EPHB6 EPOR ERBB2 ERBB3 ERBB4 ERCC2 ERG ESR1 EZH2 FAM227B FANCA FANCB FANCC FANCD2 FANCE FANCF FANCG FANCI FANCL FANCM FBXW7 FGF1 FGF10 FGF11 FGF12 FGF14 FGF17 FGF18 FGF19 FGF2 FGF20 FGF22 FGF23 FGF3 FGF4 FGF5 FGF6 FGF8 FGF9 FGFR1 FGFR2 FGFR3 FGFR4 FLT1 FLT3 FLT4 FOXK2 FOXL2 FREM1 FRK GBA3 GNA11 GNAQ GNAS GRIN2A HCN2 HGF HRAS HSD3B1 HSD3B2 HSP90AA1 IDH1 IDH2 IGF1 IGF1R IGF2R IKBKE IKZF1 INHBA INSR IRF4 JAK1 JAK2 JAK3 JUN KDR KIT KRAS LRP1B LRP6 LRRK2 LTK LY9 LYN MAGED1 MAP2K1 MAP2K2 MAP2K4 MAP3K1 MAP3K13 MAP3K5 MAP3K7 MAP3K9 MCL1 MDM2 MDM4 MEN1 MET MITF MLH1 MLST8 MPL MRE11 MSH2 MSH6 MTOR MYC MYCN MYD88 MYOD1 NBPF20 NCOR1 NF1 NF2 NFKB1 NFKBIA NOTCH1 NOTCH2 NOTCH3 NOTCH4 NRAS NTRK1 NTRK2 NTRK3 P3H3 PAK3 PAK5 PALB2 PAX5 PDGFA PDGFB PDGFC PDGFRA PDGFRB PDK1 PIK3C2G PIK3C3 PIK3CA PIK3CG PIK3R1 PIK3R2 PLK1 PLK2 PLK3 PLK4 POLG PPP6C PRDM1 PRKACA PRKACG PRKAR1A PRKD1 PRKDC PRMT5 PTCH1 PTCH2 PTEN PTK2 PTK2B PTPN11 PTPN3 PTPRD RAC1 RAC2 RAD50 RAD51 RAF1 RARA RB1 RET RHEB RHOA RHOT1 RICTOR RIT1 ROCK1 RPA1 RPS6KB1 RPTOR RUNX1 SASH1 SDCCAG8 SETD2 SF3B1 SH2B3 SMAD2 SMAD3 SMAD4 SMO SOX1 SPOP SRC STAT1 STAT2 STAT3 STAT4 STAT5A STAT5B STAT6 STK11 SUFU SYNE1 TET2 TGFBR2 TNKS TNKS2 TOP1 TP53 TRRAP TSC1 TSC2 TXNRD2 TYK2 VEGFA VEGFB VEGFC VHL VRK2 WHR1 WT1 ZNF276
Column: supp_mcs.a002352_Supplemental_Table_1.xlsx-Sheet1-gene_symbol_1
Caption: Supplemental Material

Genes (11): ATM BRCA2 EPHA7 EZH2 IGF2R NF1 PTPRD RPA1 RPTOR TNKS WT1
Column: MCS002352Sua.nxml--Gene
Caption: SNVs each, where >80% of the SNVs showed significant changes in the tumor VAF (**Table 3**)  Genes with multiple instances of somatic loss of heterozygosity (LOH)NF1BRCA2TNKSATMEPHA7IGF2RRPTORWT1EZH2PTPRDRPA1

Paper: PMC5880258
